Paper: PMC2896698
Gene lists read by software from the paper's tables and supplementary files (Rummagene). Names were converted to human gene symbols, whatever the organism studied; row order is not kept.

Column: JBB2010-571343.nxml--Gene_symbol
Caption: versus SGC7901. Of those, 35 proteins were increased and 56 were decreased in SGC7901/VCR (**Table 1**)  iTRAQ analysis of differentially expressed proteins between vincristine-resistant SGC7901/VCR (iTRAQ 121) and SGC7901 (iTRAQ 119)MCM3GSTM1MIFPDCD6NEDD8DDX5PPIADUTHIST4H4RPS20FOLR1GNB2GPILMNARPL7HIST1H2BLRPL11BLVRBPRDX5NONOLDHBILF2ANXA5BASP1PKM2HSP90AA1LDHAHSPE1S100A6CCT3RPL24RPL4TXNRPS3APLEC1HSPD1SETRBBP7TRIP10RRBP1NPEPPSPARK7SNRNPEEF1A1FUSRANBP1GMPSMYH9PDIA4EEF2TRIM28FLNAHDLBPNOP16DCTPP1PDIA3HSPA1BPSMA2TXNDC5NANSAHNAKTXNDC17CALRC6orf108RCN3VCLHSD17B10UBA1PON2MRLC2MVPVARSNUDCDDX3XWDR1PRDX4LMO7HADHBTXNRD1ASS1RPL23TUBA1CIDH1PPA1CNN2EEF1A2YWHAGANXA3HSPB1ABCB1SRI
Genes (89): PRDX4, TXNDC17, TXNDC5, RPS20, HSPB1, LMNA, RPL4, PLEC, FOLR1, IDH1, EEF2, GPI, CCT3, NOP16, MCM3, PSMA2, PARK7, NANS, EEF1A2, RPS3A, NEDD8, FLNA, DCTPP1, ANXA5, DUT, ILF2, PDIA4, TXN, TXNRD1, RBBP7, MYH9, PDCD6, BLVRB, RANBP1, RPL11, DDX5, GMPS, CNN2, PPA1, DNPH1, ABCB1, HSPE1, PPIA, HSPA1B, SRI, S100A6, MVP, ASS1, RPL23, MIF, DDX3X, RPL24, TRIM28, PDIA3, SET, PRDX5, H4C16, LDHB, UBA1, VARS1, FUS, TRIP10, PON2, RCN3, NONO, PKM, CALR, VCL, HSPD1, LMO7, RRBP1, GNB2, HADHB, YWHAG, HDLBP, ANXA3, LDHA, AHNAK, WDR1, BASP1, EEF1A1, RPL7, H2BC13, HSP90AA1, HSD17B10, GSTM1, NPEPPS, NUDC, TUBA1C
